Paper: PMC11378100
Gene lists read by software from the paper's tables and supplementary files (Rummagene). Names were converted to human gene symbols, whatever the organism studied; row order is not kept.

Column: main.nxml-Table_1-Gene_symbol
Genes (26): ZRANB3, PLSCR2, CHCHD6, GLIS3, KMT2D, GPR68, GFM2, RGL1, TSC2, SPAG17, PDSS1, PLXNA2, BTBD3, ZNF208, MXRA7, CHST4, DYNC2H1, DST, LNP1, HINFP, TMEM151B, PLXNA3, GCSH, SLC35F3, FN1, COMMD7
